Paper: PMC4564946
Source: Rummagene, which extracts columns of genes from supplementary tables. Genes are given as human symbols even where the study used another organism, and not in the table's order.

Column: ejhg2015102a.nxml--Best_candidate_distance
Caption: We identified new signals for progesterone, oestradiol and FAI (**Table 2**)  Variants significantly associated with hormone levels (P<5 × 10−8)DHEASFAIFSHLHOestradiolProgesteroneSHBG
Genes (5): SLC22A9 SHBG ANO2 CYP3A7 FSHB
